Paper: PMC11375551
Source: Rummagene, which extracts columns of genes from supplementary tables. Genes are given as human symbols even where the study used another organism, and not in the table's order.

Column: jcav15p5403.nxml-Table_3-Targeted_gene
Genes (8): SESN2 VAV2 LRP6 HMBOX1 AURKA STAT3 LATS2 PIK3CD
